Paper: PMC10859440
Gene lists read by software from the paper's tables and supplementary files (Rummagene). Names were converted to human gene symbols, whatever the organism studied; row order is not kept.

Column: Table2.DOCX-0-Gene; Table3.DOCX-0-Protein
Genes (5): CD59 GYG1 IRAK3 SESN2 SLC2A3

Column: Table4.DOCX-0-Gene
Genes (46): AOC3 ATOX1 ATP7A ATP7B CCS CD274 CDKN2A COX11 COX17 CP DBH DBT DLAT DLD DLST FDX1 GCSH GLS H3C1 HSPD1 LIAS LIPT1 LIPT2 LOXL2 MAP2K1 MAP2K2 MTF1 NFE2L2 NLRP3 PDHA1 PDHB PDHX PDK1 SCO1 SLC25A3 SLC31A1 SLC31A2 SOD1 TYR UBE2D1 UBE2D2 UBE2D3 UBE2D4 ULK1 ULK2 VEGFA
